Paper: PMC6757310
Gene lists read by software from the paper's tables and supplementary files (Rummagene). Names were converted to human gene symbols, whatever the organism studied; row order is not kept.

Column: ol-18-04-4114.nxml--Gene
Caption: times of patients with ESCC, classified as either 1–2, 2–3 and >3 years (Tables I**V**)  Differentially expressed proteins between Chinese patients with esophageal cancer with >3 years and 1–2 years survival ratesSERPINA5CFHR4DEFA1HIST1H4AHIST1H3AAZU1ILKPF4PSMB3SAA2
Genes (10): AZU1, CFHR4, DEFA1, H3C1, H4C1, ILK, PF4, PSMB3, SAA2, SERPINA5
